Paper: PMC9178395 (part 1 of 2)
Gene lists read by software from the paper's tables and supplementary files (Rummagene). Names were converted to human gene symbols, whatever the organism studied; row order is not kept.

Column: CTM2-12-e885-s003.xlsx-Table_S6-Table_S6_The_CTAs_enrichment_in_CSF-CTCs_of_breast_cancer
Caption: five subtype‐specific CSF‐CTCs. BC CSF‐CTCs had higher expression of 11 CTAs (Figure 5C, Table **S6**)  Supporting Material  Click here for additional data file
Genes (11): BLTP2, PRAME, SPEF2, GPATCH2, CCDC110, SPAG1, NR6A1, CEP55, DCAF12, ATAD2, ODF2

Column: CTM2-12-e885-s005.xlsx-BC-LM-A_B_C_D_E-Unnamed_4
Caption: in the five subtype‐specific CSF‐CTCs and macrophages (monocytes) (P‐value < 0.05; Figure 4C, Table **S5**)  Supporting Material  Click here for additional data file
Genes (276): LAMC1, PLAUR, BTLA, KISS1, COL9A3, CCR5, CD40, TNF, LRP5, JAG1, GALR2, EPOR, ADGRL1, COL6A2, CCL3, POMC, CCL5, CD74, EPHA2, AXL, COL4A1, NRP1, TFF1, CD47, PTPRC, CXCL17, C3, FGFR2, LEFTY1, FGF7, EPHB3, TNFRSF8, CD1D, SPN, NRG2, PTGIR, CD55, NCR3, MDK, EPHA1, LTA, LGALS9, COL4A2, ADORA2B, GRN, CD96, WNT7B, CALCR, FZD7, CD2, MERTK, BMP7, COL17A1, CEACAM6, TNFRSF13C, DLL1, CD226, CXADR, FGF1, EFNA5, TIGIT, PLA2G2A, DLK1, TYRO3, HGF, ADORA1, CCR1, CTLA4, CCL22, FFAR2, FGFR1, NOTCH1, NRG1, SIRPA, C5AR1, IDE, EGF, CXCL12, VEGFA, FGF18, TNFSF9, PECAM1, FPR2, CXCR3, ICOSLG, COPA, ADORA3, CRTAM, CXCL2, BMP2, CXCL8, CCL2, BMP8B, TFRC, KIT, COL4A5, CCR6, TNFRSF10B, IFNL1, CEACAM5, CXCR6, COL6A1, EGFR, SCT, SPP1, CCR3, FLT3, CD8A, ICAM3, NOTCH2, TNFRSF1A, TNFRSF17, APP, LILRA4, COL16A1, TNC, TBXA2R, LRP6, EFNA1, NMU, TNFSF4, NPR3, ADGRG5, ACKR3, EPHB6, ACKR2, IL15, XCR1, TNFRSF10C, CXCL3, LTBR, TNFSF15, COL5A1, EPHB2, GP1BA, GDF11, ANXA1, PTGER3, CXCL1, FAM3C, TNFSF12, CD99, NAMPT, CCR2, COL9A2, TNFSF10, KIR2DL3, FGFR3, LAMP1, TNFSF14, PLXNB1, GRIN2D, SAA1, ALOX5, FLT1, PLXNB2, EFNA4, ICAM2, NPR2, CXCL10, CD70, FCGR2A, EFNB2, PROS1, CSF1, DLL3, EPHA4, CCL4, TIMP1, KLRB1, CD160, COL13A1, CSF1R, PDCD1, CD72, TNFRSF1B, DSC2, IL1B, NOTCH3, CMKLR1, VCAM1, IL16, NECTIN1, CD52, VSTM1, CHRNA7, FZD6, CX3CR1, MIF, PVR, C5, SEMA3E, COL11A2, TNFSF18, WNT5A, MADCAM1, NRP2, CADM1, SELL, MST1, CXCR2, PTN, COL8A1, COL26A1, ICAM4, CD48, COL2A1, CXCL11, SEMA7A, COL15A1, CD28, KLRG2, F11R, EPHB4, TGFB1, GPR37, L1CAM, PDGFB, TNFRSF10A, COL27A1, NECTIN2, THBS1, WNT7A, PODXL, TGFB3, EDA, COL24A1, PGRMC2, COL28A1, JAM2, LAIR1, WNT3, COL18A1, ERBB3, EPHB1, IFNG, EREG, FAS, NOTCH4, ADRB2, FZD9, XCL1, CD27, FGFR4, COL1A1, TGFB2, COL8A2, CD46, NGFR, CEACAM1, IGF1, CCR10, CD80, WNT4, CCL3L3, SCGB3A1, FPR3, PDGFRB, CD40LG, ICAM1, SEMA4A, DPP4, EFNA3, LRP1, CLEC2B, ESAM, TTR, PLD2, COL6A3, CD6, CD44, CDH1, FN1, WNT2B, GPR19, PLXNC1

Column: CTM2-12-e885-s005.xlsx-BC-LM-A_B_C_D_E-Unnamed_5
Caption: in the five subtype‐specific CSF‐CTCs and macrophages (monocytes) (P‐value < 0.05; Figure 4C, Table **S5**)  Supporting Material  Click here for additional data file
Genes (276): EFNA3, LIF, LILRB2, JAG1, FZD2, PDGFRB, IGF1R, TIGIT, FPR2, ADGRE5, CCL5, HEBP1, NRG1, ANTXR1, WNT7A, BMP4, CRIPTO, FZD1, LTB, KISS1R, TNFRSF12A, SIGLEC10, EPHB3, WNT11, CCL4, PLXND1, FAM3C, FZD8, CD58, GPRC5B, EDA2R, EPHA2, CXCL6, SCGB3A1, CD38, CD209, CXCL12, DLL3, CEACAM5, CAMP, BTC, FLT1, TNFSF8, GAS6, TNFRSF25, WNT4, SEMA4G, EPHB4, PLAUR, FAS, TGFB1, VEGFB, CCL23, SIRPA, CCR1, CX3CL1, IL16, ADM, NOTCH2, KL, CCL8, TNFRSF14, IL2, EPHA1, LTBR, AGER, TNFRSF1A, EFNA4, CD83, RARRES2, C3AR1, SEMA3F, PSAP, MS4A4A, FGFR2, ADGRV1, FGFR1, TNFRSF10D, ARF1, PDGFD, BMP2, IL15RA, ERBB3, EFNB2, TNFRSF18, VSTM1, SIRPG, CD244, CCL3, PILRA, FLT3LG, EPHA4, LILRB4, NECTIN1, LRP1, ENHO, DLK1, OSM, XCL2, MICA, PTPRS, CD70, TNFRSF17, CCR5, CXCR4, AXL, FZD4, SMO, HBEGF, FZD5, FPR3, CELSR3, WNT5A, NCAM1, NETO2, RPS19, BST2, TNFSF9, IL10, SEMA3C, NECTIN3, TNFRSF4, CELSR2, APP, LDLR, DSG2, MRC1, TNFSF10, MC1R, P2RY6, INHBA, SLAMF1, FZD3, FGFR3, GDF11, ADGRG3, FZD10, GRIN2C, CEACAM6, TNF, CCL7, ITGAL, ENTPD1, CCR10, CCL20, TNFRSF1B, SLURP1, GRN, TNFRSF9, MIF, WNT5B, TNFSF13B, ICOS, AREG, SEMA4C, ALOX5AP, BAG6, LCK, PDCD1LG2, CXCR3, ALCAM, FASLG, ESAM, INSL3, CXCL9, SLC7A1, CD96, C5AR1, KITLG, BMPR1A, XPR1, CCL28, SELL, CD1D, COPA, SIGLEC1, CCL3L3, TGFBR3, ROR1, LSR, VEGFA, ULBP2, CCL2, CCR3, ADGRG5, COLEC12, DDR1, BMP7, IL15, FGFR4, JAG2, SELPLG, TYRO3, NOTCH3, IL1RN, NECTIN2, PTPRR, EDAR, SEMA4D, ERFE, SLC1A5, EPGN, NOTCH1, NECTIN4, EPHA7, CKLF, MARCO, CCR4, EGF, NGFR, MST1R, EGFR, ADM2, GPR35, CD80, DAG1, CCL4L2, IL1B, FPR1, GAL, IL18, L1CAM, FGF7, SEMA7A, INHBB, VIPR1, CD22, NMUR1, DPP4, PTPRK, IL7, ADRB2, NPPC, CD86, SORL1, CD274, MRC2, GHRL, CNR2, CLEC2D, XCL1, EPHB1, PTN, NCR3LG1, CXCL16, CD226, PTPRZ1, CADM1, IDE, EFNA5, C5AR2, LGR4, EFNB1, TGFA, RIPK1, WNT3, PTGER4, ULBP1, CD44, CXCR2, ACKR3, CD40LG, KLRG1, EPHB2, KLRF1, CD47, CSF1, NOTCH4, SPN, RAET1L, HAVCR2, MICB, CEACAM1, SORT1, CCR2, FAM3B

Column: CTM2-12-e885-s005.xlsx-BC-LM-F-Unnamed_4
Caption: in the five subtype‐specific CSF‐CTCs and macrophages (monocytes) (P‐value < 0.05; Figure 4C, Table **S5**)  Supporting Material  Click here for additional data file
Genes (291): FZD6, CXCL1, POMC, CX3CR1, CXCR2, AXL, CCL3L1, GALR3, ADORA3, TIMP1, CXCR6, CDH1, TNFSF4, CD1D, HLA-E, FAS, EPO, TNFSF18, TNFRSF17, EPHB6, NTF4, CD47, NRG1, SEMA7A, PLAUR, IFNG, COL28A1, CD74, TNFSF14, WNT2B, ANXA1, KLRG2, NRG2, CD96, TFRC, BMP7, CD48, TYRO3, TGFB1, CD46, CCL3, FGF7, TNFSF9, BMP8B, RYK, HLA-DPB1, COL1A1, EFNA4, CCL2, LTBR, ERBB3, COL4A3, CRTAM, CCR1, LRP6, FZD7, ADGRG5, PTGIR, TNFSF13, KIR2DL3, COL27A1, COL7A1, TG, EPHA1, ICAM4, MERTK, CD72, FLT1, LILRA4, COL21A1, FPR2, WNT7A, ADORA2B, WNT1, GRN, LRP5, EPHB2, SELL, CXCL2, GDF11, COPA, LAMC1, FLT4, PLXNB1, VEGFD, TGFB3, MIF, MET, FZD9, FGFR3, FFAR2, APP, KLRB1, IGF1, CD70, ALOX5, EPHA2, GALR2, TNFRSF13B, TBXA2R, NOTCH3, EDN2, CSF1, ACKR3, FGF2, FLT3, NMU, FPR3, COL4A2, CD99, CXCR3, BDNF, CD160, CXCL17, PLXNC1, HLA-C, CD28, COL11A2, BTC, ICAM3, COL6A2, ICOSLG, HLA-DPA1, COL5A1, CCR6, MDK, BTLA, NECTIN1, DSG2, NAMPT, LAMA3, IL16, TNFRSF10A, LGALS9, TGFB2, CXCL3, CXCR1, CD55, XCL1, GPR75, CD40LG, CCR4, TNFSF12, EDA, CD40, COL9A3, WNT7B, DPP4, CD2, INHA, SCGB3A1, PGRMC2, ADGRL1, HGF, HLA-F, PDGFB, CEACAM5, SPN, VEGFA, COL24A1, GPR37, IFNL1, PDCD1, TNFRSF11B, SEMA4A, C5AR1, ICAM1, CCL4L2, COL13A1, LRP1, EPHB4, SPP1, CSF1R, COL12A1, JAM2, NECTIN2, CXADR, EFNA3, PLXNB2, CD8A, JAG1, LAMP1, NRP2, FGFR2, PTGER3, COL4A4, TNFRSF8, PLD2, CEACAM6, CADM1, TNFRSF13C, ERBB4, LAIR1, HLA-B, TNFSF10, LTA, EFNA5, CCL22, PECAM1, CTLA4, KDR, TTR, GPR37L1, TNFRSF1B, PROS1, COL6A1, DLL3, COL20A1, WNT3, DSC2, THBS1, EFNB2, PLA2G2A, ACE2, FGF18, IL15, ACKR2, TNFSF15, MADCAM1, PODXL, F11R, ADORA2A, L1CAM, CLEC2B, WNT5A, FGFR4, IL1B, CD80, CD6, COL17A1, SEMA3E, CCR10, DLL1, EFNA1, EPHB3, NCR3, EFNA2, TFF1, FCGR2A, FN1, EREG, FGFR1, NRP1, CXCL12, CXCL8, GDF9, TIGIT, TNFRSF6B, FAM3C, COL18A1, WNT3A, CCL5, MST1, PVR, GRIN2D, NCAM1, SEMA5A, ADORA1, EPHA4, TNFRSF10C, EGFR, EPOR, CD226, COL8A2, WNT4, CD52, CD44, FBN1, CEACAM1, C5, COL9A2, KISS1, NOTCH2, ADRB2, COL16A1, EGF, GPR19, ESAM, VCAM1, NOTCH4, COL5A2, ICAM2, PTPRC, CD27, SIRPA, TNFRSF10B, TNF, TNFRSF1A, CCL4, NOTCH1, C3

Column: CTM2-12-e885-s005.xlsx-BC-LM-F-Unnamed_5
Caption: in the five subtype‐specific CSF‐CTCs and macrophages (monocytes) (P‐value < 0.05; Figure 4C, Table **S5**)  Supporting Material  Click here for additional data file
Genes (302): ALOX5AP, FGFR1, ULBP3, ROR2, CNR2, AXL, CCL2, TNFRSF9, EFNB1, F11R, KISS1R, CCL20, NCAM1, SELL, CXCR2, KLRC2, LRP1, ACKR4, C5AR2, NRG4, FZD1, CD177, JAG2, CXCR4, PDCD1LG2, MST1R, CCL4, CEACAM6, RAET1L, SEMA3C, FLT3LG, TNFRSF1B, HGF, IL15, NOTCH1, CLCF1, ERBB3, TNFRSF1A, LTB, CD70, FGFR3, TNFRSF12A, DAG1, AREG, EPHB4, PTPRR, DLL3, HAVCR2, TYRO3, GPRC5B, EPOR, BMP4, FASLG, CCL17, IL18, BAG6, EPHA7, KLRC1, CD209, IL16, BMP2, APP, FCRL4, CD36, KIR2DL3, TIGIT, PLXNB3, MRC1, NETO2, IL11, SEMA7A, MRC2, EDNRA, CD38, ICOS, BDNF, ERFE, PTPRZ1, JAG1, PTPRS, ANTXR1, CELSR3, CCL28, MS4A4A, EGFR, ITGAL, HBEGF, SLC7A1, EPHA2, SEMA4D, SPN, INHBB, WNT5A, PLXND1, LILRB1, EPHA1, ADGRG5, FGFR4, FLT4, ERBB4, IL7, CXCR3, CNTF, SLC1A5, PLAUR, CD226, TNFRSF6B, PTGER4, FGF9, RPS19, GAS6, PSAP, CAMP, CCR4, WNT4, L1CAM, SLAMF1, LDLR, EFNA5, EPGN, SIRPG, LCK, NECTIN3, MICA, CCL4L2, FZD3, FPR2, NRG1, PILRA, CXCL12, TNFRSF10D, MIF, KITLG, TNFRSF17, NTRK2, HEBP1, FZD5, C3AR1, SEMA3F, ROR1, FZD2, SEMA4G, IL1B, ENTPD1, CD44, BMPR1A, TGFBR3, TGFA, ULBP2, FGFRL1, CD58, IL20, HLA-E, KIR3DL2, WNT5B, CELSR2, KLRK1, KLRF1, NOTCH2, TNFRSF4, P2RY6, FGFR2, BMP8A, FPR1, NMUR1, GRIN2C, FLT1, NOTCH3, CEACAM5, TNFSF13B, KLRG1, CSF1, KDR, RAET1G, CCL27, MARCO, PDGFC, GDF11, KL, BST2, CD274, CCR5, CD83, CD96, SEMA4C, IDE, FAM3C, LGR4, CCL3L1, NECTIN1, TNFRSF18, AGER, CD40LG, WNT7A, MICB, CEACAM1, EPHB2, CCR10, CXCR1, ADGRV1, CXCL6, CD86, NAMPT, GHRL, EFNA4, CCL18, LILRB4, SCGB3A1, COPA, BMP7, RIPK1, SORT1, TNFSF8, CCR2, EPHA4, LTBR, NCR3LG1, CXCL16, WNT3, GPR35, OSM, DSC3, PGF, CCR1, VSIR, FAS, DPP4, SORL1, CD34, MET, VEGFA, IL19, TNFRSF14, CD244, TNFSF10, IL15RA, TNFRSF25, CX3CL1, DSG2, WNT1, ENHO, TNFSF13, NECTIN4, C5AR1, FZD8, ADGRE5, FZD4, FGF7, CKLF, DDR1, MC1R, PTPRK, CD47, YARS1, EFNB2, SIGLEC1, ULBP1, RYK, LILRB2, SELPLG, ESAM, CXCL9, BTC, VEGFB, IL1RN, LIF, ASGR1, EGF, TNFSF9, CD1D, CCL5, SIGLEC10, CADM1, IGF1R, FAM3B, INSL3, TGFB1, TNF, CCL3, WNT3A, GAL, CLEC2D, GRN, SIRPA, EDA2R, FPR3, ADRB2, BMP6, COLEC12, EFNA3, ARF1, LSR, CD80, EPHB3, NOTCH4, SEMA6D, XPR1, INHBA, VEGFC, NECTIN2, IL10, ALCAM

Column: CTM2-12-e885-s004.xlsx-LM_CSF_samples-Table_S3_List_of_genes_specific_to_the_states_of_unsupervised_trajectory_of_monocytes_macrophage_in_LM_CSF_samples
Caption: of transitions from pro‐inflammatory monocytes to M2‐subtype macrophages showing anti‐inflammatory signatures (Figure 2A,B, Table **S3**)  Supporting Material  Click here for additional data file
Genes (509): ARPC1B, S100A12, ZNG1B, SPTLC2, PARP14, TRAPPC1, CD36, PSMB9, STAT1, PYCARD, TSPO, ALOX5AP, TMSB10, LAT2, RNF181, PLP2, DDX60L, DDT, HMGN2, GMPR, VAMP5, PGK1, RPS27L, GLIPR2, ADAMTS2, ISG15, ACTN1, MX2, CXCL10, SRSF9, HIPK2, MIF, CBR1, LRRK2, HRH2, TMA7, HSBP1, CCDC85B, CLEC4E, UQCR10, CTSS, CALR, OAZ1, PSMB3, IFI30, LST1, S100A4, ATP5F1B, CEBPB, GNG5, UBE2L6, SLC25A37, CCDC12, NAPA, ST3GAL6, TMEM167A, AIF1, TMEM123, S100A6, IFIH1, PSME2, S100A8, MCL1, RNF141, IFI16, SERF2, ADAR, CFD, H3-3A, DIAPH1, MACROH2A1, GPCPD1, FBP1, CLEC12A, MYH9, ALDH2, MRPL23, GBP4, LSM7, ANXA2, ATG3, BANF1, LILRB2, LSP1, SMCHD1, IFNGR2, LAP3, PRDX5, FLNA, VMP1, ANPEP, ENO1, IL1R2, SLIRP, H3-3B, UBE2S, AURKAIP1, NDUFAB1, KLF6, SERP1, NDUFB3, EWSR1, SASH3, ATP6V1B2, UPF2, FGR, PML, ATP5F1E, IMPDH1, S100A11, KIAA0319L, RBM8A, HSH2D, CORO1A, BLVRB, DYSF, YWHAB, BLVRA, IFI27L2, PLAC8, DTX3L, RAB11FIP1, SCAND1, IFI6, GALK1, IRF2BP2, POLR2L, NCF2, PNPT1, RAB8B, FGD2, CCR2, ADA2, HMGB2, IFI35, PDXK, HCST, ATP5MG, IFIT2, PSMA6, NAIP, RTCB, KCTD12, FPR1, OAS3, GBP5, LY6E, BAX, CARD16, GPBAR1, NDUFA13, FGL2, SSR4, MICOS10, TCN2, ATP5MC3, IER2, TPI1, GRB2, UPP1, CD300E, SSB, PKM, HNRNPA2B1, GBP1, PSME1, LGALS3, HERC5, CD1D, RNASEH2C, TMEM160, TIMP1, TNFAIP3, PSMA7, S100A9, ITGB2, ATP5MF, IQGAP1, GMFG, TXNIP, RCBTB2, PGAM1, AP2S1, SNRPG, TCIRG1, CBX3, ELOB, RIPOR2, DSE, SMCO4, SAMD9, NDUFS5, IL17RA, HNRNPD, SP110, CCL8, CIMAP1B, COX6B1, TMEM179B, RETN, GSTK1, LCP1, SRSF5, CDA, SIGLEC14, PTPRC, CKLF, MRPL33, PSMA4, NEXN, CSF3R, FPR2, NDUFB7, UBA1, GIMAP1, LGALS2, NRGN, PLEKHO1, NOP10, IFNGR1, SEC61B, STXBP2, PRKCD, DEK, LILRA1, TNFSF13B, COX5B, LILRA2, ZBED11, GIMAP7, ALOX5, NDUFB11, RIGI, SCAF11, TIMM8B, CFL1, LYZ, TRIM21, MYL6, CYSTM1, GNAI2, DRAP1, CFP, CASP1, CRIP1, COTL1, PPP4C, PRELID1, FKBP1A, ZEB2, ACP5, B2M, MCUB, PLBD1, ZNG1A, SHISA5, CHMP2A, DDX60, LYST, TLR2, CMPK2, RABAC1, DUSP6, STAT2, SAMD9L, ZBP1, ARPC2, SELL, APLP2, ENY2, LAMTOR2, CAP1, CCL2, RPS26, TXN, SQOR, APOBR, IRF1, UQCC5, NAGK, GABARAP, UTRN, EPSTI1, COX6C, ERH, SLC43A2, MYD88, SRSF3, OAS2, H2AZ2, LILRB1, GIMAP4, NDUFB1, BST1, OGFR, IGSF6, UQCR11, SEMA4D, RNF213, ATP6V0D1, STK17B, AGPAT2, CAPNS1, HEBP2, KLF10, NT5C3A, FCGR3A, MRPS5, STX10, PFN1, BLOC1S1, NMI, DAZAP2, CAPN2, EIF4E2, SIGLEC1, LAMTOR5, COX7A2, ATP5MGL, TFF3, SAMHD1, DEFB1, RGS18, RAC1, MYL12B, ATP6V1G1, SYK, EIF2AK2, S100A10, SON, TRIM56, TYROBP, CPVL, WSB1, PPDPF, SH3BGRL3, IGFBP7, GLRX, EIF6, ABRACL, COX8A, GCA, DOCK8, NDUFA1, AQP9, IFITM1, SCO2, ANP32A, GPR65, NDUFA7, FN1, SERPINA1, GIMAP8, LAMTOR4, CD52, NFKBIA, ACTB, CLIC1, ZNHIT1, APOL6, MNDA, SLFN5, TENT5A, IRF7, CNIH4, MSN, PPM1K, TNFSF10, NDUFA11, FCN1, ATP5PF, MX1, ARPC5, TYMP, USP18, MPEG1, NEDD8, COX7B, POLD4, SUB1, PHPT1, CSTA, HPSE, TLN1, MAFB, ANXA6, FYB1, TRIM22, SNX10, NDUFS6, OLR1, EFHD2, NDUFC2, OASL, ASGR1, BOLA2B, IFITM2, ROMO1, VASP, ACTR2, SHKBP1, UQCRC1, ASGR2, SNRPD3, IFITM3, BST2, BAZ1A, CTSD, ATP6V0E1, MYO1G, CST6, HSPA5, TAP1, NDUFA3, GCH1, TXNDC17, DNAJC15, ADAP2, FNDC3B, IFIT3, IL1RN, HCLS1, XAF1, CCR1, TFEC, ATOX1, LGALS1, MRPL41, ATP5ME, ICAM3, APOBEC3A, PLSCR1, ALDOA, USP15, CALM3, MCEMP1, TFF1, CHCHD2, NAPRT, IFIT1, DENND10, UQCRQ, SDF2L1, CDC50A, ARHGDIB, ZFP36L1, ID2, RABGAP1L, RRBP1, CAPG, DNAJA1, JUP, CTSA, LILRA6, RRP7A, PLAAT4, RNH1, SNRPB, LRPAP1, FPR3, LILRA5, RBP7, AP1S2, CIB1, LSM6, NAA38, REEP5, NDUFA12, APRT, SCIMP, PARP9, UBL5, RBX1, NDUFS7, MSRB1, ZNFX1, MRPL20, CATSPER1, MYL12A, DYNLL1, MRPS18C, PET100, GRN, NCF1, NDUFB2, ISG20, SEC61G, RNASE2, DOK2, CEBPD, HCK, HELZ2, HSD17B10, AOAH, GSTP1, RASSF2, PSMB8, MBNL1, PHC2, POLE4, RSAD2, COX6A1, CYBA, IFI44, COPE, MEF2A, OAS1, VCAN, DYNLT1

Column: CTM2-12-e885-s004.xlsx-LM_CSF_samples-Unnamed_8
Caption: of transitions from pro‐inflammatory monocytes to M2‐subtype macrophages showing anti‐inflammatory signatures (Figure 2A,B, Table **S3**)  Supporting Material  Click here for additional data file
Genes (64): CSTA, ATP5MC2, VCAN, HSPB1, RPL11, RPL24, RPL13A, BTG1, ALOX5AP, RPS7, HK2, SORL1, VIM, GAPDH, RPL21, SAT1, RPL28, TOMM7, RPL32, RPL35A, ZNF395, LYZ, RPS15A, TXNIP, RPS27, SERP1, S100A10, EIF1, RPL34, RPL26, RPS28, RPL31, CDA, LAMTOR4, RPS14, PFDN5, RPS13, CXCR4, RPL41, RPL13, RPL9, RPLP1, RPS16, SLC25A37, NDRG1, RPL7, HSPA1A, RPS15, UBA52, RPL39, RPL18, LGALS1, RPS9, RPS24, UQCRH, RPLP2, COMMD6, EEF1D, RPS27A, HILPDA, FAU, FN1, RPS8, RPL30

Column: CTM2-12-e885-s004.xlsx-LM_CSF_samples-Unnamed_16
Caption: of transitions from pro‐inflammatory monocytes to M2‐subtype macrophages showing anti‐inflammatory signatures (Figure 2A,B, Table **S3**)  Supporting Material  Click here for additional data file
Genes (12): GYPC, HAMP, CREM, AREG, GPNMB, APOC1, NPM1, NUPR1, RGS2, SELENOP, RGS1, APOE

Column: CTM2-12-e885-s004.xlsx-LM_CSF_samples-Unnamed_24
Caption: of transitions from pro‐inflammatory monocytes to M2‐subtype macrophages showing anti‐inflammatory signatures (Figure 2A,B, Table **S3**)  Supporting Material  Click here for additional data file
Genes (223): SNX9, ATOH8, CYP27A1, SUSD3, CAPZB, CREG1, MPC1, ST6GAL1, SNX5, PMP22, APMAP, IGSF21, MARCO, ANXA5, MMP14, SELENOS, PTMS, MS4A4A, SDCBP, ACP2, TTYH3, TMEM70, C1QC, PRDX1, LPAR5, STAB1, HSPB1, MCUR1, RGS10, AXL, MRC1, SARAF, TSPAN4, LIPA, FCER1G, RASSF4, RPL3, SPP1, ITGB5, GYPC, MAF, SLC1A3, TLE5, GPR82, NFATC2, SLCO2B1, C1QA, MTUS1, NR4A2, DRAM1, BTG2, CD74, IL6ST, CCND1, HERPUD1, AKR1B1, CTSL, SNX6, LY96, SNX3, ABI3, DDAH2, MACROD2, METRNL, GLDN, CNRIP1, CXADR, DHRS9, NINJ1, SMPDL3A, ISCU, PLTP, STOM, FOLR2, NPL, EPS8, ZFP36, DBI, F13A1, PRXL2A, RPL4, SELENOP, OTULINL, ARL4C, SLC2A5, EEF2, CTSB, CAPZA2, C3AR1, JUNB, CALM2, DAB2, ARHGAP22, PSAP, APOC1, OSM, HINT1, PILRA, UBXN1, HSPA8, CCL3, NME4, CD63, PTPRN2, RHOC, ETV5, HPGDS, RNASET2, DHRS7, EVL, A2M, CDK2AP1, CD59, LGMN, BEX4, BHLHE41, TUBA1B, BMP2K, SERPINB6, ARID5B, TCF4, APOE, RGCC, COLEC12, CD4, BLNK, CD99, EIF4A2, HIF1A, GPR183, GAS6, YBX1, BIN1, SCIN, ANKH, FCGBP, FSCN1, MKNK1, MPC2, SMIM3, EEF1B2, FEZ2, STEAP3, ASAH1, C5AR1, DNPH1, ATP6AP2, EPB41L2, TMEM176B, VMO1, PEBP1, NAP1L1, CXCL16, UCP2, SLC25A5, AP2A2, RGS1, C3, CSF1R, GPX3, PNRC1, DUSP1, ATP2B1, KHDRBS3, IL18, SOD1, RPL5, SSPN, GPR34, HAMP, MAP3K8, PDPN, SLC25A6, NAA20, SCN1B, GPR155, MTSS1, SH3BGRL, GSN, SLC12A5, ZFHX3, GTF3A, CYFIP1, NPM1, GATM, HSD17B11, EMP2, ATP1B3, CSF2RA, ARL2, EBI3, CD68, CCL4, CH25H, TMSB4X, USF2, PKIB, CTSZ, LYVE1, VAMP3, OLFML2B, PCBD1, EIF3L, HAVCR2, CREM, CD81, CD14, RND3, NRP2, CCL3L3, S100B, C1QB, CCDC50, TREM2, RHOB, KLF2, CEBPA, CD83, SDC3, FCGR2B, RAMP1, RGS2, MS4A7

Column: CTM2-12-e885-s004.xlsx-LM_CSF_samples-Unnamed_32
Caption: of transitions from pro‐inflammatory monocytes to M2‐subtype macrophages showing anti‐inflammatory signatures (Figure 2A,B, Table **S3**)  Supporting Material  Click here for additional data file
Genes (428): ARL4C, EMC4, SCIN, NUCKS1, LPAR6, CTSB, BHLHE41, NUCLEOLIN, BIN1, HINT1, RPN2, CD99, RHEB, YIF1A, LMNA, HSP90B1, LYN, MOB1A, RAB20, NAA10, TMED10, SRM, SNCA, ATP1B1, YWHAB, IFITM3, HNRNPAB, CCND2, MAF, SNX3, SYNGR2, BST2, SDCBP, SPG21, AKR1A1, RB1, BID, MANF, PSMB6, CYC1, CCL3, DNPH1, CTSL, NFATC2, PTPRE, SLCO2B1, RAD23A, CD68, LPAR5, OTULINL, CMTM3, PSMB2, GPR183, PRDX1, ARL5A, PRR5, ATP6V0B, MDH1, ANXA7, ENG, DNAJA1, C3AR1, MS4A4A, YBX1, PDPN, DBI, SNAP23, SSB, PTPN6, SPARC, YWHAH, SCAMP2, PEPD, CREM, TUBA1B, FSCN1, IFI27, ABI3, DDX5, OSTF1, POMP, GATM, SPCS2, PPP1R14B, RNH1, SELENOT, LY86, EMP3, NDUFV2, LYVE1, MS4A6A, FEZ2, LPCAT2, CSK, BEX4, EPB41L2, COMT, DAB2, RANBP1, STEAP3, ATP5F1C, C1QBP, CYFIP1, PSMC2, ARF1, FERMT3, GTF3C6, TLE5, RAB10, CD28, SERPING1, LIMD2, MFNG, GSPT1, ARF4, PARK7, PSMD8, DRAM1, YWHAE, C1QB, ST6GAL1, LGMN, DPP7, BMP2K, SDF2L1, SPP1, MACROD2, BCAP31, CXADR, DHRS7, LTA4H, ARPC5, TIMD4, APOC1, IL4I1, CTSZ, TMED9, ACTB, VAMP8, SRGAP2C, RAN, PILRA, SRSF2, SUSD3, SERPINB6, CSF1R, TECR, PTMS, FCER1G, OAS1, TCF4, GAS6, TSNAX, ISCU, ICAM2, SRGAP2, PKIB, RNASET2, SPI1, SCN1B, LAIR1, ZNF503, SRGAP2B, AKR1B1, CEBPB, PSMA4, DSTN, PPIA, CCDC88A, VASP, MARCO, RNASE1, NINJ1, APMAP, MTHFD2, CD4, ANKH, CDC37, CD81, CYCS, NDUFB9, SOD1, SH3BGRL, HVCN1, CDK2AP2, PSMA3, VPS29, NUTF2, MESD, ANXA5, GADD45GIP1, WARS1, RAB5C, SEC11C, C1QC, CD63, ECHS1, RAB2A, MPC2, ATP5MC3, PSMB3, GYPC, CAPZA2, HMGB1, CHCHD7, CLIC1, PLAAT3, HAMP, PPIB, IDH1, F13A1, TREM2, ETV5, SKP1, ARPC1B, DDAH2, HSP90AB1, MYDGF, NAA20, TSPAN4, PLEK, TBCB, HPGDS, ZNF428, TUBA1A, HSPB1, FUCA1, SRP14, ITGB5, KHDRBS3, CALM1, INSIG1, PSME2, TPM3, RHOA, CD14, PTGES3, GLDN, TMEM50A, CACYBP, HIGD1A, ZFHX3, ACP2, UBB, DUT, CCL2, CXCL16, SMIM30, MKNK1, ADRM1, TMBIM4, RASSF4, TTYH3, COX20, ITM2B, ANXA2, GPR82, CXCL12, NME1, CD55, BTG2, CCDC50, POLR2L, FCGBP, GPR34, RAC1, HERPUD1, UQCC2, GSN, STAB1, KLF2, CH25H, NDFIP1, JUNB, CLTA, CTSH, TMEM147, EVL, FOLR2, RTN4, CD74, CDK2AP1, ARL6IP5, MYL12A, HMGN3, CYBA, BLNK, IL10, LMAN2, SAMD4A, PSMD14, HSP90AA1, IL6ST, LYSMD2, UNC93B1, PRDX2, ATP1B3, A2M, AUP1, ADI1, SLC1A3, TEX264, HSPA8, MGLL, LAP3, CST3, STING1, NPL, HAVCR2, PSMB1, AIF1, FCGR2B, PFN1, FCGRT, LAPTM4A, CD58, ADAM15, GHITM, CORO1A, VAMP5, CALR, C1QA, SLC2A5, FKBP1A, HIF1A, C5AR1, FKBP2, GOLGA4, ARHGDIA, CD276, RHOC, CAPZB, COLEC12, PARP1, CD59, CMKLR1, IL1B, AXL, LGALS9, SELENOP, EPS8, CX3CR1, MYL6, EHD4, RHOB, LGALS3BP, SELENOS, PTGIR, ATP6AP2, PLTP, DPYSL2, IGSF21, EBI3, COPZ1, APOE, LIPA, ATOH8, UCP2, HSPE1, SAMD9L, UBC, SNX6, PDIA6, XBP1, BASP1, ATP2B1, PSMC5, PSMD7, RGCC, OSM, ITSN2, CCL4, TMEM176B, CYBB, TMSB4X, TMED2, AP1B1, ATP5F1B, CACUL1, B2M, RNASE2, RND3, TIPE2, CALM2, PDIA3, SDC3, COX6C, ARPC2, NRP1, PDIA4, CFL1, DAD1, MS4A7, CEBPA, CCND1, PMFBP1, PRDX4, POU2F2, SLC3A2, PEBP1, ARL2, VMO1, SPATA13, EIF3J, MORF4L1, HSPA5, ACTR3, SRI, STOM, TUFM, PSMC4, NCK1, TPMT, SDHC, SLC7A5, PSAP, FABP5, PSMA7, ARHGAP22, CYP27A1, NUDC, PPP1CA, ZFP36, GPR155, TCEAL4, TNFRSF1B, ATP5MF, SNX2
